Paper: PMC8860524
Source: Rummagene, which extracts columns of genes from supplementary tables. Genes are given as human symbols even where the study used another organism, and not in the table's order.

Column: ECAM2022-4904325.nxml--Gene
Caption: showed that vitamin C did indeed bind well to HIF1A, CASP1, PTGS2, and PPARG (**Table 2**)  Score results of molecular docking energyCASP1GSK3BHIF1AJUNPPARGPTGS2STAT3
Genes (16): ABCB1, ALOX5, AR, ATP1A1, CASP1, GSK3B, GSTM1, HIF1A, HSPA5, JUN, MT-ND1, PPARG, PRKCA, PTGS2, STAT3, TERT

Column: ECAM2022-4904325.nxml--Target
Caption: showed that vitamin C did indeed bind well to HIF1A, CASP1, PTGS2, and PPARG (**Table 2**)  Score results of molecular docking energyCASP1GSK3BHIF1AJUNPPARGPTGS2STAT3
Genes (7): CASP1, GSK3B, HIF1A, JUN, PPARG, PTGS2, STAT3
